Paper: PMC10932398
Gene lists read by software from the paper's tables and supplementary files (Rummagene). Names were converted to human gene symbols, whatever the organism studied; row order is not kept.

Column: ijms-25-03016.nxml-Table_2-SP_vs_RR_DEGs
Genes (24): ALOX12 ALOX5 ATF3 BECN1 CAT CDKN1A CISD1 CYBB EGLN2 EHMT2 EMP1 GCH1 GCLC GLUL MAP1B NFS1 PLIN2 PSAT1 SAT1 SELENOP SLC11A2 SLC40A1 SLC7A11 TP53
